Paper: PMC5460027 (part 3 of 6)
Gene lists read by software from the paper's tables and supplementary files (Rummagene). Names were converted to human gene symbols, whatever the organism studied; row order is not kept.

Column: ncomms15580-s4.xlsx-Sheet2-Unnamed_1
Caption: Supplementary Data 3Summary of MiSL pipeline parameters for all MiSL relationships
Genes (1825): SPINT1, GAR1, GOLGA5, POLR2C, SLC7A6, CAPZB, NUMB, MIER2, WARS2, DPH6, RBM18, DHRS4L2, NUDT3, SH3BP2, ZNF263, COL27A1, PLEKHG5, FSD1L, SOD2, TOB2, KLHL36, GTF2I, TAF6, PPP2R5C, ANAPC10, FBXL8, CYB5R3, HSPA4, EXOSC7, SPAG7, GSN, FBXO42, EID1, ZER1, RPP14, CISD1, DAD1, VRK3, ANO10, PLEKHM2, CAPS, MKNK2, IFRD2, SHB, NAGA, CNOT3, RTP4, PTPN2, CNDP2, ABITRAM, ATP8B1, ARL8B, SRM, TMEM218, USP43, EI24, PGAM1, TANC1, RASD1, BICRA, ARL13B, GRWD1, ABHD5, GPBP1, ACTR3, APOL4, PDLIM4, PACSIN2, MTMR1, BRD7, SURF4, STOML1, TRAPPC6B, MDP1, PPP6C, B9D2, RANGAP1, DNAJB6, MLYCD, GPD1L, CPXM1, RELL1, HRAS, CDC42EP1, NICN1, CMTM8, RAD17, ZNF830, PCK2, ARPC5L, ACTR10, TASP1, DDX47, TMED10, TRMT61A, PRSS16, NGLY1, ZYX, CAAP1, C9orf78, SNX19, VIPAS39, PPP1R7, XPO1, WARS1, CASK, SH3GL1, DCTN4, SEC22C, DIS3L, SEC11A, RPE, CMIP, EPHA1, LIN37, RELA, TMA16, NOL12, C2CD2L, INTS9, ATG2A, ALKBH5, THOC5, PAF1, PSMB10, PABIR1, CYTH2, CHMP7, DHRS7, GPATCH3, HECA, HYAL2, SOS2, SLC71A2, TTC19, UIMC1, XRCC6, SPG21, SH2D3A, DENND1C, RPAP1, ISCA1, NUDT18, CRAT, RASSF7, HDHD2, ZBTB7A, ACAT1, EIF2S1, PCID2, EFHD2, OAT, ENDOG, CYB5A, ZKSCAN3, SORD, TRAF3IP2, DAPP1, RBPMS, IFT88, CCDC86, RRP1, SEC23IP, PPM1A, BMP1, MAST4, REPS2, MMP28, HINT1, PICK1, GOLGA1, PFKL, ACAT2, EDF1, DHRS2, PERP, GOT2, CCNG1, AAGAB, CHEK2, IVD, FBXL3, RRP12, PPP2R5E, HDLBP, PSMD7, ITFG1, TIAL1, ARPP19, ZNF142, KIF1C, CXXC1, GPRC5D, NMRK1, LIMK2, GINS3, TATDN2, IP6K1, PLPP2, TCF3, CRB3, DHDDS, TSSC4, IMMP2L, EHBP1L1, PRPF31, TUBGCP2, PSMA3, PDCL, DCAF5, MAP1LC3B, ARF6, RALGDS, PPP2CB, SBNO1, C1QBP, MTHFD1L, SLU7, CASP9, RDX, MED9, OAZ1, WFDC1, POLRMT, MAGIX, SDR39U1, CD53, TBCB, CCDC66, THUMPD3, CDK19, FNDC3A, SMAD2, TIMM9, COX7C, HYOU1, ZNF575, RCOR1, PPA1, CCDC12, GIGYF2, THTPA, CSNK1G3, PPP2R1A, KIF2C, ABCB8, PIK3IP1, RABGAP1, KATNA1, RSU1, MPHOSPH6, TSEN34, SIRAL2, P3H3, FZR1, LPCAT4, BUB3, CYP2D6, GJD3, EPN1, KMT2C, BTN3A2, ZNF839, CDCA5, SCYL1, INPP5E, ZNF774, RNF31, PLD6, FA2H, RRP7A, OSCP1, ATXN7, CSNK2A2, AOPEP, OGG1, GPX4, TNFRSF10A, EZR, EIF4E2, SETX, PDHB, KIF26A, TMEM141, ARHGAP32, SH3BGRL3, HDDC2, MAP4, ACAD8, CCDC18, CARNMT1, STING1, FBLN1, RUVBL2, FNDC3B, EIF3F, HSP90B1, MED11, SUN1, NKIRAS1, MRPL50, CCDC34, MED29, SLC7A5, PSMA4, TNK1, NGDN, MBD3, FARSB, PKN3, TST, SNAPC5, ELMO3, PSMD6, POLR1D, SUPT5H, MKRN1, PRR5, HSBP1, SDHB, MAP2K2, ARHGAP21, DSG2, TM9SF1, SLCO3A1, CA12, TOX4, COPB1, POLDIP3, RAB5A, RNF34, NOP56, DDX54, TECR, POLR2I, TPM4, ADH5, ZMAT5, DNAJA3, CASP8AP2, PSMC3IP, IARS1, ACAA1, LEPROTL1, DMXL1, UBE2L3, PSENEN, ARHGAP27, WDR25, ATXN3, NAF1, CEP57, FBXO6, TBC1D10A, ENOSF1, PHETA2, MPPE1, MYO5B, PRSS54, GTPBP1, SIX5, GALNS, ZNF292, AMFR, NUDT7, NOB1, OSBPL11, TRAPPC1, PWP1, PRKACA, ZPR1, PIGO, MAP3K2, TSPYL1, NUP93, RPP38, FBXO44, ATP5PO, INTS12, B3GNT8, GNL3, HINT2, MBD2, KDELR1, POLE3, PIGV, CNN2, ARCN1, CBY1, OGFOD1, DUSP18, ZNF653, RPL23A, MPDU1, LUC7L2, MMP15, CDK20, DENND6A, TLR9, VAMP2, BAHD1, GTF2F2, SSBP4, RPL13A, CEP43, TUT1, ZNF552, NOMO3, BCL9L, CDC26, TMEM50A, GPR107, HEATR5A, SPC24, CDC50A, VAC14, SRFBP1, PLSCR3, ZFYVE21, NOP2, TMEM101, RNF138, NPRL2, ALKBH1, FDFT1, NGRN, LSM1, SARAF, ZNF510, ABR, ATXN10, PPP1R8, EXTL3, RETREG3, SRA1, GTF3A, JOSD2, CHMP2B, KLHL18, CALM1, INTS10, CTSB, STX5, HERC2, EVI5L, BLMH, VPS13C, PES1, CAPN12, R3HCC1, PIK3C3, GAS2L1, TXNDC11, RPL32, GMPR2, DPM2, MTMR2, APEH, DNAL4, CCNH, RPL17, SLC31A1, TDRD7, CLEC11A, NCBP1, ARHGAP45, NAGPA, PPARD, ACO1, LCMT2, LENG9, GLE1, TNFRSF12A, TOR1A, RANGRF, PTPMT1, ARHGAP12, EID2, ETFDH, CTR9, DPAGT1, BANF1, MYO18A, COQ6, NR2F2, MRPL34, MED25, CD81, PIKFYVE, MRPL23, PPARA, C5orf15, PINX1, RABEP1, ARHGEF12, DLST, PDIA4, ARHGEF5, CDRT4, AKTIP, UBP1, TESK1, DTWD1, SLC16A9, PIN1, MED22, ARFGAP2, LDAF1, POLDIP2, PGM3, HERPUD1, SLC37A1, UPF3B, PMM2, ZMYND19, RCC1, CNKSR3, NISCH, MAT2B, CFL1, MAN2C1, ANKDD1A, SLC10A7, KLC1, HAUS4, MAP2K5, GTF2E2, ZC3H7B, PGLS, SURF2, NDUFAF3, PARP14, PRR12, FDX1, DNAJC8, USP10, MON1A, PALS1, PLPP5, HAUS1, ABCD4, CAMTA2, GALT, MRPL46, ADAP2, EMC3, SIGMAR1, SH2D4A, USP20, YTHDC2, TMEM268, NQO1, FLII, RBM47, ZBTB14, SIRAL1, MEX3C, NUDT22, POLR3H, STUB1, ZNF473, DEFB1, SETDB2, AKAP1, PHLDA2, SNAPC4, MRPS11, FRK, WDR11, PCNX3, FARS2, PPP3CA, COPS3, PKM, QRICH1, MITF, PFDN2, PACS2, ZNF530, ST13, RNF123, ZNF593, FDXACB1, IDH3A, SEC11C, POFUT4, SLC5A10, APOL2, PSMB2, ZNF106, BAZ1A, ECSIT, ING2, ARL2BP, SEL1L, RPUSD3, SPIN1, LSMEM2, NDUFS1, MED4, PIH1D1, SNU13, SMU1, TAF6L, NUCLEOLIN, ZMYM6, POLR2G, ERP29, FNTB, DSTN, MIEF2, PSEN1, BAG1, SCAMP1, ST14, CASD1, LRSAM1, STAT5B, MPV17L2, PSMB7, TPRN, UBR7, RBM15B, ITPKC, DNAJC30, ME2, TK2, PSMB6, QNG1, GINS2, SHMT1, POC5, ETHE1, WDR13, SLC35A4, SETD7, CMTM3, PHRF1, MSRA, PLBD2, C2CD3, SNRPD3, VTI1B, PSKH1, TANGO6, ZBTB25, TARS2, WDR7, SNX1, GPR137, TRIP4, RPL37A, PCNX1, DVL2, CSTF3, HOMEZ, APBA3, STX17, ARF4, TMEM126A, VPS39, NPC1, MYO1F, MEGF8, BUD13, MRPL17, POLR3F, ZNF195, ATL1, DDX21, TTC21A, DUOX1, SETD9, MTCH2, APPL1, MRPL52, SUCLG2, TBC1D24, MLST8, ANKRD13B, DLAT, NDUFA8, DDX24, BBLN, ANXA1, C8orf58, MPRIP, DCTN5, ATP6V0E1, ZDHHC5, ATMIN, HAS3, URM1, PLAUR, SKP1, TTBK2, SF3B5, METTL3, VAPA, CCDC15, MTOR, MOB3A, WDR74, NUP50, PIP5KL1, KARS1, INIP, RNASEK, CTDSPL, MUS81, LGALS9, SEC24D, LRBA, CARM1, NOMO1, BCAR1, LZIC, VMAC, MANF, COPE, PARP8, GRK6, DHRS7B, B4GALT1, RPAP2, SNX18, HSP90AA1, ACTR8, TXLNA, GNAQ, GAB1, DOP1A, DHRS4, KCTD1, ESD, BID, SIRT6, POLQ, LRP11, ZNF3, SUCLA2, WNT7B, GGA1, ZNF165, RNF122, SPATA21, TOLLIP, UFSP2, LITAF, XPA, FKRP, PLD2, DDTL, SPTY2D1, ATP6V0D1, NOL6, RPL7A, TOR1B, COL11A1, IK, XPO7, GLMN, RPS27L, WWP2, ERICH1, DCTN6, REPIN1, HSPBP1, GABARAP, VASP, PRELID1, LSP1, TSTD2, SNUPN, ATIC, TMEM259, ECD, SHPK, GYS1, VPS4A, UBAP1, GEMIN7, RAB11B, KLF16, TTC38, COX16, TMEM242, MAP3K11, REXO2, TXN, VGLL4, WDR73, PPP2CA, AFDN, CNOT10, UQCR10, FBXO7, DENND4C, B2M, SAFB2, GJB5, PDCD2L, MTHFSD, SSNA1, AKAP10, NAA30, ZNF480, WDR48, CDC37L1, MST1R, GABARAPL2, ALAS1, TUSC2, CTSS, MICALL1, NOLC1, TRMT5, IRF3, ACO2, COPS8, PDLIM2, CORO2A, KIFC3, GPX1, MRPL49, CKAP4, PEX16, TTC8, CDH5, DPP7, CXCR6, MRRF, CCDC112, TCOF1, TOPORS, MAGT1, ZCCHC7, PHF11, RXRA, RPL11, MBD1, MTHFD1, TTC39C, SLC8B1, HEMK1, RAB36, EXOSC6, TERF2, ELOA, LDHD, ZNF773, PSMD5, ACTR3B, CCDC25, ATP5F1A, NDOR1, FBXO3, WDR81, NELFB, RPL15, COQ9, C9orf72, DYNLT1, SEC16A, USP19, EPB41L4B, CCDC71, RPUSD4, B9D1, TBC1D17, GALNT12, SLC30A5, CDYL2, OVCA2, THAP6, IRF2, STOML2, SPCS2, AARS1, GIGYF1, SLC43A2, ANKFY1, TENT4B, ADAM10, RPS11, NDUFV2, CNOT7, CDC42BPG, ZNF775, NAA15, PSME2, PAOX, NFRKB, NOP58, DYRK4, NUDC, PARK7, CDH11, MRTO4, BTBD10, ADCK1, ADAT2, OXNAD1, CFAP410, PRTFDC1, ZNF101, PTTG1IP, IGF2R, ZNF787, CPSF2, ERAP2, THSD1, RPRD1A, SORBS3, UBXN6, IMP3, ZNF75D, DUOXA1, ICMT, NIT1, SFXN1, MME, SAP18, SLC39A3, IPO7, ITM2B, PIAS2, BCL2L13, SRPRA, ALKBH7, DYNC2I2, ADCY7, PRPF3, STAP2, PRPSAP2, RHOA, AKT1S1, PSPC1, FRMD4B, PSME3IP1, HSCB, SLC38A7, UBXN8, NEK3, SREBF1, AHSA1, GNA15, DDX41, PSMG2, ZNF197, CHD8, ENTR1, INO80C, SIL1, DCAF1, XAB2, PLLP, TSPAN17, ATOX1, LMAN1, EAPP, ZNF133, COG8, ST7, TRIM5, DCAF12, MARK2, PIK3C2A, LSM10, CIRBP, PRSS8, DUSP3, MNAT1, ZWILCH, COPS4, BTBD1, MAP3K6, DHX32, RRP9, ADAT1, ATG7, UHRF1, TPP2, MVD, HMGXB3, PTPA, GBP3, SHOC1, TMEM250, SET, ANKRD50, REEP4, UPK3A, KATNB1, MRPL1, CSNK2A1, PIGL, DDI2, CCDC120, SIPA1L1, AGTRAP, SGTA, TMEM203, IFNGR2, TCF20, CUL2, ZCCHC14, MRPL44, GATD1, PITPNB, NIPAL3, SHKBP1, DNAJC7, AKAP11, PAFAH1B2, CYREN, LATS1, SEC13, STK11, NAP1L4, LSS, NPTN, TAB1, PRSS3, AASDHPPT, RFX2, PLEKHG6, TMEM62, SLC39A6, MRFAP1, TRIP12, ANAPC2, OGFOD2, VPS11, SEC61B, SMC2, TGIF1, KLHDC4, NFX1, SAT2, SACK1G, SFT2D1, POLR3D, EAF1, PTMS, TNFAIP1, SNX9, DCPS, PFN1, PTGR3, DYNLL1, GJA1, RRAS2, TAF7, CDCA2, DDT, RAB30, GNAI2, PRMT9, MYL12A, TAF10, WDFY3, GSR, GAS2L2, CIAPIN1, TIPE1, CHUK, CCNI, ADM, NUFIP1, TUBB4B, IFI27L2, FASTKD2, RRAD, STARD5, RNF111, GIN1, MLKL, LIN7C, EIF5A, RBM6, UBXN1, GKAP1, CNIH1, CLTA, RPS3, MAN2A1, PCSK7, PHYHD1, PFDN1, IMPACT, STRN4, PLRG1, TARDBP, XRCC4, GRIPAP1, ATG9A, MTUS1, DRG2, ELF2, SPCS1, RWDD1, TBC1D19, PREP, NFE2L1, JKAMP, IBTK, HPS4, PRKRIP1, TPRG1L, MRPS12, VAMP3, MAPKBP1, CREBL2, OSBPL1A, PITPNA, NR1H2, LZTFL1, FAU, STIP1, TMEM87A, ENO1, RHBDD1, UBL7, NDN, DDX19A, PAFAH1B1, ZC3H8, VPS33A, IMPDH1, MAN1B1, PPP2R1B, RHBDD3, NUP88, SFN, SUMF1, TPPP3, TMEM167A, NOP10, SS18L2, NOL3, ZNF146, GALC, RAPGEF1, CSNK1G2, NEIL2, PIGH, ZNF319, TSLIG2, CAMSAP1, CHAF1A, YME1L1, PSMC3, LACTB, NAA35, PIAS4, FAM120A, MACROH2A2, GBP2, BST2, FOXP1, CDCP1, RPL35, PPARG, MYO1C, ZSWIM7, CAST, TNFAIP8, PCED1A, CCDC174, EXOSC9, FANCM, ERP44, ERI2, UBAC1, TPST2, NTMT1, MTRF1L, RPL22, GPHN, NDUFA10, WDR1, EMG1, IER5L, TRUB2, MYH9, MIEF1, HNRNPH3, GTSE1, VIPR1, SGSM3, PMPCA, TAF15, AP5M1, RB1, TTLL13, SERGEF, SCAF1, BSG, GPAT4, GANC, PAICS, NDUFV3, PIGN, P4HA2, TMEM102, ADPRHL1, RARS2, SLC12A4, CHURC1, NUDT21, BCAS2, BRD3, PEMT, QSOX2, ACTN4, STX10, TTLL5, TMEM179B, SLC24A1, RABL6, ARPC4, PGGT1B, FAM120AOS, NME6, HMGCL, ARIH2, TERF2IP, DALRD3, TMEM126B, UGP2, TMEM192, A4GALT, ERO1A, GADD45B, BDP1, MARK3, MED17, TRIM32, MTMR7, RMDN3, TNFRSF10B, EIF4A1, TRIM14, FPGS, MAK16, HAUS2, TMEM11, MAPKAP1, MYPOP, TRIM35, UBB, NEB, RNF14, COG4, ZDHHC7, ZNRD2, ANKS6, TMED2, DUS3L, CIAO2A, REEP6, COPS7A, PDF, APOL1, GPR108, EIF2B1, CARS1, ANP32B, CHCHD3, CALM3, HDHD3, UFD1, TOMM5, CHST14, ITGAE, PPP4R1, COL8A2, BZW1, DUSP1, THOP1, RIPOR1, MTMR9, ZNF621, HNRNPC, PRAF2, WFS1, MAPKAPK3, MTAP, ALAD, SHQ1, DDX19B, ZNHIT2, KLF7, ZSCAN32, DHRS1, PLOD1, DYNLRB2, PLPP6, WRAP53, TINF2, RAD23B, C3orf38, TRMT2A, FBXO46, OAZ2, XKR8, FXR2, ATPAF2, COMMD3, ANKRD11, THOC7, TJP2, PHF7, PTAR1, COQ8B, RNH1, CYP2R1, RNF135, CCNDBP1, ASCC3, ARFGAP3, BAP1, LRRC57, LEO1, DYNC1LI1, VEGFB, RPL29, PPA2, UBE2E1, MIB1, CAPNS2, ZNF260, IER3IP1, GNG5, JMJD8, MEX3D, MSX2, EDEM1, YJU2, ABHD12, DOLPP1, KLF2, USP28, LYSMD3, LNX1, RBM23, LRRC23, EMC8, ELAC2, RAB11A, MED15, TOMM22, SNRPD1, DIS3L2, TRAPPC4, ATP6V0C, EEF2KMT, ASCC2, FUBP3, SETD1B, MPST, RAB18, ADPGK, APRT, EIF3L, GRSF1, RAB14, SYNJ2BP, DHPS, PTEN, ERAP1, USP38, EPC1, TLE5, ZNF540, COMT, ZBTB26, ZNRF3, CSTF2T, PARP2, SCARB1, EXOSC10, ISCA2, BTBD2, LAP3, NCOR1, ZNF71, SRRD, DPH1, SMC5, SNW1, TMEM223, SLC9A1, GAPVD1, TRADD, RNMT, USP4, ARHGEF3, ALG1, ARL6IP5, ADPRS, TWF2, TCAIM, FAT1, NIPAL4, UBL5, ALG2, OCIAD2, UBQLN1, PCSK6, SMCR8, RNF20, MAP4K5, BUB1, CLSTN1, NPM1, LRRFIP2, CTNNBIP1, CIMAP1C, EFNA5, TRMU, CNTROB, IRF1, LONP2, PSMC1, RDH11, TKT, UROS, UBE2J1, NHLRC3, IFI27, PSMB1, SNRPB, PGK1, IDH1, SMARCA5, VCP, ENTPD4, ZNF580, DSC2, TFB1M, COMMD4, INVS, DGKZ, SVIP, ZNF639, SETD3, HSD11B1L, NOP53, NUP214, PGAP2, REEP3, PRCP, LILRB4, FLNB, NINJ1, TMEM184B, EGR3, RFK, TAX1BP3, POLA2, CTSH, RNF214, FAH, PLCB4, ZNF408, RNF167, ESRP2, CHTF8, ABHD6, YWHAE, TSR1, SNRPN, FUT6, TRIM29, AGPAT5, PDCD6IP, PBRM1, CDC42SE2, HERC4, UBE2F, FAM174A, TMEM39B, ERMARD, PSMG4, MAPK1IP1L, TIMM50, NPDC1, PHF23, DERL2, SAMD1, UTP4, SPAG16, TTC5, MCL1, NDUFAF1, MYL12B, EEIG1, STIM2, COPS2, TBC1D22A, VPS26A, PCM1, MRPL18, ARHGAP8, SH3RF1, MARVELD2, ZNF563, PAQR4, TMEM25, ZNF79, KCTD9, NAPA, RPL14, LRRC61, GOLGA4, AMIGO3, OXSR1, SNX33, GLG1, STIMATE, SAMM50, QTMAN, CCNC, MOCS2, CDK5RAP2, MAX, PICALM, CCDC61, STRBP, SLC39A9, EMC6, SNX4, DTWD2, ACSF3, UTP14C, STT3A, PHAX, NUCB1, WDR18, VDAC3, SBNO2, FBXO31, VPS36, ZBTB5, DFFA, TINAGL1, DAPK3, FTO, VPS26B, HSD17B2, CWF19L2, FAM120B, TLE2, PPP3CB, CEP78, UQCRC1, DOLK, ZNF362, RBBP8, SIK3, CDC37, TBCEL, VTI1A, CHPF2, COQ3, RRP8, TRAPPC3, ALDH3A2, EIF3M, TLE1, PBK, PARP3, SNX6, NEK4, RILP, HNRNPUL1, CUL1, TFPT, RSPRY1, MESD, ZNF227, BCCIP, NARS1, PRMT7, ANXA7, INPP5K, PTK2B, STYK1, SRP19, CTNNA1, DHODH, SREBF2, PRRG4, CES2, HDAC1, BCL2L2, FOXO1, ZFP36, HARS2, ZC3H13, TBC1D2B, RFC4, IRAK1BP1, COQ2, APOL6, JOSD1, PARVA, L3MBTL4, TRIOBP, GRAMD4, ESCO1, METTL9, TTI2, RPS15, GNA11, TIRAP, VAV2, MRPL41, GALNT1, EHMT1, KBTBD4, CUL5, WRNIP1, ZNF777, RBM5, GPS2, AP3B1, SYK, UBXN11, NAIF1, ROCK1, B3GNT9, MMAA, GLT8D1, TRAPPC11, CREB3, SCFD1, GOLM2, GORASP1, CEP164, TMEM184C, SUPT6H, HSPB1, CCDC85B, TICAM1, LMF1, GATM, NFKBIB, RPS2, UTP3, CNOT1, MARVELD3, TAF12, ANKRD54, RHOV, C9orf85, ALKBH8, CCNY, ELOF1, MOCOS, KCTD15, KDSR, FXR1, MBTPS1, LRRC47, DTD1, DESI1, PLEKHG1, ANKEF1, PSMA5, EIF3D, ERH, SKIC8, PSMA6, PIGY, FBXO34, YJU2B, NPAT, L3MBTL2, RMC1, NKIRAS2, TNK2, KYAT1, COX8A, ZZEF1, APMAP, LONRF1, UBE4A, TMED7, TOM1L2, TSTD1, PPP1R12C, MRPL22, MMP2, VPS4B, ATP6V1B2, MACROH2A1, TMUB1, ZW10, VPS37A, PNKP, SUGT1, DUT, HJURP, CMSS1, SDHAF2, WDR36, NAGS, RRM1, ADD1, RPS16, MRPS2, LPCAT3, SGO2, BBS2, WDR20, PHLPP1, SF3A2, MAPK1, CYB5D1, SAAL1, BIN3, SMIM14, ACADVL, DMKN, ZCCHC2, GBA2, COG3, CCDC134, ZNF232, ERI1, VPS50, FBXW2, CALML4, CAMK2D, TXN2, ELAC1, SMIM15, LDHA, PISD, PLAA, MAP2K4, RPS13, AP3S2, CD276, PEX26, GCAT, CASP6, PSME1, SEH1L, PTGR2, COX10, TOM1, SMG6, BCL10, VPS37C, MRPL9, GPN2, VDAC1, CRISPLD2, UQCRC2, JUP, USF2, NOC4L, ZCCHC17, TOGARAM1, PSMB5, WHAMM, MFAP1, GCHFR, EIF4G3, ZC3H18, ATP6V1E1, PPP3CC, TP53, CDH1, SURF6, IL17RA, CCDC90B, TSG101, SLC35F2, ATP6V0E2, GLYR1, CENPN, GUF1, CCDC51, PPFIA3, RPS19BP1, GPRC5A, FKTN, TMEM115, SOCS6, CRK, NOMO2, EIF3J, P2RX5, RHOG, EMC4, GTF2H5, PRPF19, TFIP11, NIBAN2, PRKCD, SLC27A4, HSD17B4, AKR7A2, NEK9, MPZL2, GIT1, DDX10, GNPNAT1, DDX31, SDF2, BSDC1, PDIA3, RAB24, ANKRD12, TSC22D1, CNOT4, SQOR, E2F4, BNIP2, REXO4

Column: ncomms15580-s4.xlsx-Sheet3-Unnamed_1
Caption: Supplementary Data 3Summary of MiSL pipeline parameters for all MiSL relationships
Genes (1307): CNTROB, NCOA4, PARL, SYMPK, ZNF600, PLEKHH1, PSMG2, STRN4, NIFK, CACFD1, SSNA1, FBXO5, PALS1, EBPL, PIN1, PSMD7, HSP90AA1, DLAT, SPATA13, PAF1, PRDM10, CCNC, KLC1, RGS3, WDR18, GADD45B, STXBP1, MITD1, MIDN, DPH1, ERN2, CNOT1, TSTD2, INF2, RTL6, SIPA1L1, PWWP2B, HDAC6, BLOC1S3, PACSIN2, TWF2, VAPA, BAX, NCOR1, MRPL41, NDUFAF4, STK10, GPHN, JUND, PM20D2, ZER1, ATRN, ST6GAL1, SHC2, MARK2, AKAP1, NBR1, ZNF844, RAVER1, POLD3, FXR2, MUC4, ZNF765, EXD3, PSMG4, DPAGT1, NPFF, GLG1, CHST6, EOLA1, LDHD, MTREX, ZFP36L1, UBE4A, TMEM250, AASDHPPT, MVB12A, HNRNPM, RALGAPA2, WARS2, DAB2IP, ODF2, PSMA3, ZNF480, POLL, GDI1, ARF5, ALKBH5, GNPNAT1, UBA1, ZNF160, GPBP1, SPATA21, IPPK, KCNN4, NT5C3B, DCAF12, MYO9B, FOXP1, GIPC1, PSMD5, ZZZ3, SRPK1, NME2, FBXO34, CDCP1, EPS8L1, IGHMBP2, PCNX1, GULP1, ZNF500, AGK, DSTN, TIRAP, RRAS2, TIMM50, DTD1, TMEM259, FASTKD5, ATPAF2, ZSWIM7, XRCC3, RASA1, MYH9, SIRT6, FBXW9, EP300, PRPF8, TERF2, AP1G1, CAMTA2, ABHD5, TOGARAM1, TXNDC9, VWA3A, PNPLA7, HNRNPUL1, VMA22, GALT, ZNF358, MAP1S, BCAR1, GALNT10, FAM76B, CUL5, TMEM126A, ZNF749, DEFA6, EIF4A1, PHF2, ZNF598, IFRD2, AHCYL2, POLR3F, ZNF836, STK11, BCL3, SPHK2, ZDHHC12, ZPR1, CA9, SLC17A5, DPM2, PGLS, LRRC57, TTI2, FBXL12, PABIR2, SAFB, ZNF787, SC5D, PTRH1, ZNF146, SLC38A6, SPTAN1, GPT2, TMC4, ABO, CAMK2D, NAPG, ELOVL7, CRTC1, DIPK1A, OXA1L, PTPA, EIF4G3, CES3, MINK1, BBLN, GPR108, TNFSF13, TRAF2, ZDHHC3, HSCB, ZNF256, UCK1, HSD11B1L, CARD19, RPLP1, AARS1, TRADD, ZNF343, DCAF4, PSMD10, CKB, EPHB3, PPARA, TBC1D22A, ZNF219, MIA2, MYOF, TRIP10, BMP2, ANKRD13A, KCTD20, THG1L, EAPP, BRD4, FKRP, APBA3, SHOC2, UBQLN1, DPH7, LTBP4, MTMR2, TRIM32, UFM1, KCTD14, FTL, ATP13A1, MAVS, ABL1, TLR4, MOAP1, RBX1, LAMA3, RLN2, OGA, IFT122, SYDE1, ERF, ANKRD49, CYTH2, ENDOG, MID1IP1, TNFRSF1B, ZNF227, TNPO2, SLC39A3, ZNF391, SCAF1, TSLIG3C, MRPS31, ST14, TGIF1, EMC8, RCL1, CCDC134, SLC28A3, RIGI, ALAS1, IFT56, NFATC3, CCNB1IP1, MRPL4, UBR7, FDX1, GPRC5D, UBXN6, WDR20, CCDC60, HSPA2, FAM169A, RIN2, MEGF8, SNRPC, FZD4, NOB1, SNRPN, CHMP4A, XPO1, SERAC1, PPA2, MIOS, PCDH18, TMEM218, EWSR1, SMPD4, PHF19, SH3BGRL2, STUB1, BMI1, MTFR2, NAE1, SACK1E, BTRC, TTK, EI24, SAFB2, SNRPB2, DEDD2, SLC23A2, DTX1, TTLL1, KLK15, ANO8, ZNF17, SUOX, WIZ, ZNF18, YJU2, TTLL11, PIK3C2A, NRARP, MIGA2, DEGS2, SF3A1, ICA1, DHX34, PHF13, MAST4, NOL6, ZNRF3, EXOSC5, OSBPL1A, NUFIP1, LRFN3, PIGH, NQO1, ZDHHC14, MIIP, CINP, NDUFB6, PRKD2, GDAP2, WDR25, ALKBH1, NDUFV2, IGFALS, NCLN, PLEKHM1, CADPS2, BAG5, KHNYN, SSBP4, ZNF497, ITPK1, CDK16, DPP9, C2orf76, ZNF490, ZNF181, DAGLA, KLF16, ZW10, ZBTB7A, NDUFC2, ATP6V1D, CCDC28A, ZNF416, JOSD1, PLPP2, RPS28, ZNF410, POMT2, SNX14, CTU2, RAP1A, AQR, PACS2, TK2, MED27, KLHL26, ZNF579, DRAM2, COX16, RPL36, RNF126, EIF2AK1, UBB, SEMA6B, NACC1, HPS4, POLR2D, TRMT1, GZMH, ETS1, ADCY9, CDK9, RPS6KL1, BCKDHA, RPS15, GP2, NAA35, ACTR10, CYFIP2, AGPAT2, ZNF548, RALBP1, DENND2D, ACADVL, CBLC, VBP1, ROCK1, TMTC2, ASB13, PGF, ZBTB42, BARX1, CTSV, MPV17L2, NUDT7, PKMYT1, ZNF470, VPS36, MICAL1, BRF1, EVI5, WRNIP1, CHST7, COQ8B, NDUFA11, NOS2, CDC50B, BAZ2A, ZNF784, GBP1, SLC27A4, ZDHHC7, HOOK2, AP5M1, RRP9, ZNF85, CAPN5, ZC3H14, TPM1, NF2, TRA2B, SREBF2, ERCC2, PPAN, RMC1, WBP4, MRPL16, SNAPC4, STAT5B, IL22RA1, SIPA1L3, IL17D, CEP78, THOP1, MAP3K9, MTCP1, ZNF428, RBBP9, YLPM1, FOXO1, NHLRC3, WDR3, ZC3H7B, PADI1, FAIM, NUCB1, HERC4, FKBP8, SIX5, NAA16, UPF1, SH3GL1, AQP3, FAM219A, POLR3H, BICRA, ATXN3, HYLS1, MRPL57, AKT1S1, NMNAT1, ATG10, TBC1D9B, RAB20, GRIN1, SFT2D1, PPP4R1, NFKB1, RABGGTA, CTR9, GPX4, CRB2, SEC61B, ERGIC1, ZNF224, GTF2B, PLEKHJ1, SVIL, EIF3K, SMARCA4, LRSAM1, COLGALT1, RPS16, ABLIM3, EPS15L1, TRAF3IP2, PFN1, GNE, CHURC1, DDX20, MTHFSD, TMEM45B, SMPD3, RPL28, CAPN10, CIAO2B, RFLNA, MYBBP1A, FHL2, GMPR, ZNF773, TLE5, RAB40C, TECPR2, CDC42EP1, SCLY, MPRIP, CWF19L2, FOXA3, MNAT1, RAB26, NINJ1, PTGR2, FLNB, ZNF524, SDHD, POLR2E, RNPEPL1, ATG2B, PPP1R13B, CIC, PRICKLE4, ELAVL1, FOS, RALGAPA1, TAF9B, NR2C2AP, NDUFAF5, KAT2A, COX7A2, HOMEZ, ZDHHC1, CRAT, DHRS4L2, ZNF613, ESRP2, MAPK1IP1L, TBPL1, FUT2, ESCO1, SLC27A1, ELOF1, SRRM2, MAP3K10, HARS1, ITPA, STX7, STYX, NEK6, PI4KA, PARP16, SLC2A12, AP1G2, ZNF195, RRBP1, TOMM5, TUSC1, NOL12, HIGD1B, RPP25L, WWP2, ZBTB4, LRRC26, NLRC5, MARVELD2, TSPAN5, PPP1R8, FBXO30, TNK1, ZC3H4, TPRN, TMEM229B, DFFA, CDK5RAP2, PICALM, PAK4, CMIP, HDAC1, GSK3A, ZNF93, ZNF550, MTHFD1L, CSNK1G2, ANXA1, PPP2R5C, ZNF101, SMPD2, MRPS2, DGKZ, MAX, MAGT1, RDH13, NUBP2, DCUN1D5, SPIN1, RNF6, SH3GLB1, RCOR1, RPL18A, PLSCR3, VAMP2, CCDC61, TCF3, ALDH1B1, FDXACB1, TMEM135, KATNA1, EIF3G, DDX24, NTMT1, NACC2, RPL39, FAM117B, TST, CREBZF, FUT5, RRM1, NDUFS7, SEC23IP, BUB1, PRR5L, INVS, EIF4G1, CLEC4A, GMPR2, ANAPC2, XPO4, ZNF761, NOXO1, DHX38, RALB, PARP8, VAC14, UBA2, CPSF2, UBE3B, TEX2, NDOR1, ATP2C2, MYL12B, CCDC82, ILDR1, TMLHE, OAZ1, ZNF681, PIK3IP1, AARSD1, OPA3, SMG6, MTMR1, YES1, PCMT1, TEP1, ZMYM2, RNF185, CEP192, RDH5, LRG1, XRCC1, CCDC88C, ZNF526, ATMIN, ALDH6A1, FARP2, ATP5MG, SETD3, DBI, ZNF566, PHLDA1, SURF6, SPACA9, ARAF, ALG8, COMMD3, CORO7, UTP4, SNX29, CDC42, JAG1, UNC13B, PTGER4, SUPT5H, CC2D1A, LPAR2, ZNF653, BECN1, DDRGK1, TRUB2, SPSB3, RPS2, KLK12, CCDC85C, ADAT3, PTS, PANK2, AKT1, LRP12, CEP76, PTPN2, CWC15, BPHL, ZFYVE1, ZNF614, EMC9, SF3B5, TBC1D2, FAM124B, STK25, SERPINA1, CYB5D1, MED26, IL27RA, ZNF28, UBTF, PAX9, RNPS1, FMR1, GABARAP, TFIP11, TMED8, DHRS4, PNKP, RPS19, EEIG1, ABT1, EXOC5, TP53, ICMT, PGRMC2, RAPGEF1, TMEM145, RNF113A, UBE2G1, IRGQ, PTF1A, SQSTM1, NEK9, SYNE2, DCTN6, GATAD2A, ZNF575, ZNF561, ZNF776, PHF10, LIG3, RREB1, SCAMP4, SHB, ARCN1, RNF216, NOP56, NXT2, DDX49, ESF1, CIZ1, CCL24, FBXO10, PRAME, P2RX5, RPUSD1, RPL26, ERCC6L, BZW2, TMEM187, ZNF839, ADCK1, STK17B, TIMM9, CTNNA1, BIN3, PRDX5, RNF10, MIEF2, MPC1, ZNF296, ARRDC1, ZNF562, TESK1, SERPINB5, PAN3, COPE, ZMYND19, COQ4, CMTR2, FAM124A, DNASE2, SPC25, SNRNP70, SGPP1, TDRD3, ZDHHC20, ZNF540, CAMSAP1, STK40, ZNF547, CDAN1, NOXA1, FLYWCH1, FREM1, SGTA, NGDN, PSEN1, AAAS, SLC5A10, BCAT2, ZNF266, PEX3, AP3M1, CHST5, POLDIP3, FUT6, CABIN1, ACD, ZBTB25, ZFYVE26, RANBP10, CCDC86, AK1, FKBP3, ZC3H18, GRK6, IRF2BP1, PHF5A, PSKH1, CCDC138, RNF167, MIEF1, ACTR1A, MDN1, CCDC106, PSMB7, ZNF639, GRAMD1A, PTP4A1, FBXO6, ALKBH7, RAD23A, ZNF551, SPRYD3, CFAP73, RPL18, PPP2R1B, RGMB, TRMT5, RAB36, UBALD1, TMEM109, ARHGAP42, EIF2S1, RNF43, RPS9, SNRPD2, INAFM1, EPC1, MYO6, FBXO7, RALGDS, HMG20B, SIK3, PODNL1, RPL10, NCS1, MLLT1, APRT, H1-0, ERCC3, SUPT16H, RASSF7, CHTF8, ELOB, ELF1, ASF1A, EPN1, CCDC97, MIER2, CRYM, DUS3L, PCGF5, TRMT11, RANGAP1, MYO1C, CUL4B, EXOSC10, NSMCE3, DNAL4, GSTZ1, ZNF23, NDUFA1, RFC4, CREB3, E2F4, ABR, DDTL, INTS4, BRD3, DRG2, KRAS, DCTN3, TICAM1, LIG1, SIL1, AHSA1, DDA1, WDFY3, CNN2, VPS16, CDC42BPG, FYRD1, MAP2K2, TNFRSF12A, KYAT3, TNFRSF10A, ZNF264, NABP1, FBXL5, DOHH, EIF3L, GPI, RPL13A, METTL4, NLRX1, GNA14, BUD13, NAA30, SHF, ELAC2, LZIC, EGLN3, TUBGCP2, ZNF175, RFX1, MKKS, MAOA, ARL6IP5, PAFAH1B1, TYK2, GYS1, SGSM3, RABL6, GEMIN7, TMEM161A, DCAF5, WDR33, HDDC2, EPHX3, GATC, SYNCRIP, CD164, CASKIN1, DAPK2, SH3BP4, CCDC9, PIGZ, TASP1, AKAP11, USP36, P2RY11, REPIN1, NCAPD3, BSPRY, PRMT7, ACSM1, IPO7, TMEM87A, PMS2, MEX3D, FNTB, THEMIS2, RANBP3, DNTTIP2, DMPK, FANCC, FCGBP, TUBB4B, USP22, YJU2B, GTF2H5, TMED10, ANP32B, TPSG1, TERF2IP, ACAT1, BCL7C, FAM120A, LRP10, MLYCD, AGTRAP, NELFB, TBL1X, TRIM14, ADAT1, PTGES2, EPHB4, NPDC1, BRPF3, TRIOBP, ZNF827, ACTN1, PDCD5, RBM19, MARK3, POMT1, LARP7, VTI1B, CHUK, CCDC90B, CDC42BPB, ANKS3, XRN2, DDX19A, FOXA1, NOP53, SNX9, MMP15, CMTM4, NIBAN2, CHCHD6, GRAMD4, MED23, ZNF350, HEBP2, ZXDA, CNIH1, PRSS3, ZNF615, EDC4, AFDN, TRMU, GMIP, POLR1G, FARSA, SMARCD2, DDX28, SLC44A2, DRG1, RNF24, PLPP6, CDC34, NIT2, ZNF618, CLPP, EIF4EBP2, TAF1B, PPIL2, THAP11, DAD1, B9D1, COX7B, RASEF, FAM170A, ANKS6, VPS26A, FBXO21, MPHOSPH8, CASP8AP2, DPP7, TBC1D10A, TMEM242, SPIB, CDC42EP5, DDX10, UBA52, ASB6, FBXO46, ZNF419, UQCR11, CLTB, ZNF574, MCOLN1, RCC1, CTU1, RPS11, RNF214, CPNE3, IMPDH1, SGO2, MEF2B, DDX18, AGMAT, ZDHHC5, GPRC5A, TAF1D, PRR12, PARP4, KLHL21, PAFAH1B2, ABCA2, ZNF746, AOPEP, MCM5, FBXL8, ACTR3, TKT, MTA1, HDLBP, SMARCC2, ANGEL1, EID2, ZFYVE27, ZNF586, RIN3, GPS2, SLC35A4, SIRAL1, KATNB1, NFIX, CHD8, WDR55, PIP4K2A, MAP7, ZNF780B, NQO2, PLD2, CHD9, FAH, GALNS, DDT, CDCA7, ANTKMT, TOX4, SPAG7, PRPF31, VDR, CCDC124, LSM7, NDRG2, NKAP, VDAC3, ASTN2, ZNF808, RNF44, SEH1L, KIF2C, ZFPM1, ZNF444, ENOX2, INPP5E, ERCC1, FKBP15, SNX6, NUP93, IFFO2, MYH14, SIGMAR1, RELB, DHPS, CCNO, JOSD2, NAGA, ME1, KCNN2, ACTL6A, CHST8, MON1B, CHM, SCFD1, TMEM126B, ZMYM4, DDI2, EVI5L, LMNB2, LENG1, ZNF134, ANKEF1, TLN1, FBXW4, MNX1, N4BP2L2, PVR, SLC7A6, SERPINA6, AADAT, RTN4IP1, ST13, SLC48A1, SMCHD1, SUPT20H, SAYSD1, KLHDC4, AFG1L, ZNF581, EXOSC6, IER2, GPX2, TINF2, REXO2, NR1H2, ZNF845, TOR2A, ZBTB24, UPF3B, CDK7, ASF1B, ST6GALNAC4, URM1, RBPMS, LENG9, LMBRD1, JUNB, CRB3, ZNF263, PPP2R5E, JKAMP, TAF10, DHX29, COG8, DYNC1H1, SNW1, HK1, TPCN1, RSPRY1, ATP5F1D, FPGS, ZFP91, TCF20, SNX3, SF3A2, PPP1R12C, ZNF507, PNRC2, CENPW, SUN2, BCL2L13, STING1, PCDHGA10, GTPBP1, EHMT1, FEM1A, ZG16B, SEC23B, ZNF628, PPM1A, RPS29, IFT140, FZR1, CENATAC, U2AF1L4, ACIN1, FIZ1, NUDT19, CHORDC1, MPPE1, GINS3, USP28, PFKP, FBXW5, AMH, ETFB, ENTR1, KLK4, AMMECR1L, KCNK6, NSMF, RPLP2, NOX1, LATS1, MB, DNM2, ERG28, L3MBTL2, MED11, MRPL52, GFER, SEC16A, WTAP, TMEM9B, KCTD10, CEP57, NANS, ALDH16A1, MBTPS1, IDH3B, MIB1, TECR, STEEP1, MAP1LC3B, ZNF414, MYO10, GMDS, NUP62, TBL3, ZNF830, DNLZ, ZFP30, CRNKL1, PLEKHG3, TRPM4, BTBD3, PUS3, PLK2

Column: ncomms15580-s4.xlsx-Sheet4-Unnamed_1
Caption: Supplementary Data 3Summary of MiSL pipeline parameters for all MiSL relationships
Genes (333): PICALM, OAZ2, PPA1, SCAMP4, SEC16A, ZDHHC3, CX3CL1, AHSA1, TTLL5, ANKRD10, IRF2, CDCA8, PPP2R5E, ACO2, DGCR2, ACTR3, SHOC2, ATG4A, PWP1, DNTTIP2, IFRD2, MTHFSD, NF1, ABI1, NDUFA10, WAC, PITPNB, POLR2F, EIF3J, DNAJC9, CAST, DNAJC17, ZZZ3, ZMAT5, SIT1, NET1, MAP2K2, PHIP, RCOR1, KDM6B, CCNJ, MTREX, TOR1A, SENP6, NCOA4, MACROH2A2, MTPAP, UBXN6, MFAP1, BMPR1A, SUMO4, CTSO, GLT8D1, MLLT10, WDR59, NT5C2, DDX50, WAPL, UBA3, APOBEC3B, TTK, SMARCA2, JMJD1C, PELI2, N4BP2L2, CEP43, ERCC6L, PPP6C, TOPORS, RPL39, ELF1, ATG5, FAM89B, ARHGEF12, MAP1LC3B, CDC40, DVL3, CLN5, SHLD2, TP53AIP1, CNTLN, NAXD, ERG28, PLAA, SLC37A1, ACTL6A, SAR1A, RECK, ATG2B, TMOD2, NAA15, MPST, CUL5, BANF1, SUPV3L1, OGA, CSDC2, FXR1, DCAF10, TSPAN14, ITPR1, POLR2C, APLP2, KDM4C, MXD3, TBC1D19, EXOSC2, CBL, ABHD5, UBE4B, UBE2D1, ERO1A, JOSD1, PLGRKT, DOP1A, SREBF2, ARFGAP3, DCLRE1A, MBD2, SLK, SEC31B, RSRP1, KLHL28, MFN1, DLG5, VDAC1, RPP30, PCNX1, FEM1C, SNU13, HMGN3, MPHOSPH8, AQR, XPNPEP1, PPP1CC, AMMECR1, HSPA4, AMD1, EIF4ENIF1, SGMS1, ZMYM5, LRRFIP1, SYNCRIP, BCL11A, NOL4, BUB3, GRSF1, CDYL, SMAD4, CCSER2, SCN11A, RPS23, SMNDC1, TIAL1, HMGXB4, IK, XPNPEP3, RANBP6, RAB11FIP2, GTF2E2, DCUN1D1, STK17B, CISD1, PARL, ZNF292, GAPVD1, POLQ, PARD3, REEP5, ST13, POLR1E, MTHFR, PARP4, PALS1, RTF1, ARFIP1, CDKAL1, SRP72, DUT, HDAC4, XRCC4, RIOK2, RNF185, PPP1R7, BTAF1, CWF19L1, KATNA1, CDHR1, RPL17, SARAF, RPL7A, ETS2, STIMATE, TCF7L2, COX15, MSRB2, RPL5, GRK3, PEX26, MED4, SH3BP1, DUSP1, B2M, NUMB, PPIF, PARVB, BMI1, ATP6V0E1, MORF4L1, OPHN1, MLH3, TPT1, LARP7, FIG4, CNOT7, DCTN3, ASAH1, MON1B, HPS4, ABRAXAS2, NEB, AGFG1, TP53, FBXW2, MED23, EIF3A, PCDHGA1, SIRT1, NF2, SLC9D1, TFIP11, SLC17A5, ASCC2, PISD, SPG11, CASP3, RAD17, RNF6, ZMYM2, ATP11B, TBPL1, RAD50, SMARCB1, WDR73, ARL6IP5, LRBA, TAF1, IFT54, SMPD3, MICAL1, YWHAQ, CSNK1G2, HOXD13, WTAP, ARHGAP22, PRDM10, ZBTB5, PHF3, HSP90AA1, SEPHS1, DCTD, MORC2, C8A, MYCL, RHBDD3, NUTF2, CD72, HDLBP, EIF4EBP2, DUSP2, CUTC, MUS81, MICAL3, CACNA2D1, RANGAP1, MAPK8, RBBP8, TKT, SNW1, SRP14, TMEM9B, FANCG, TFAM, SGPL1, THUMPD1, MIIP, ATMIN, NPAT, RPS24, GPR107, DESI1, RPS4X, TPST2, MED12, DYM, SF3B3, AKAP6, TRAT1, KIF5B, BCCIP, CAAP1, DDX17, SNX15, PSMD5, PALLD, APPL1, RCL1, EIF3L, XPO4, SNAP23, GALNS, TBC1D12, PRPSAP2, VPS26A, MXI1, ISOC1, TOR1B, MTHFD1, DHX29, RCBTB1, PPP2R2A, TUBGCP3, BUB1, CLTA, FAU, DR1, MTF2, EGLN3, HDAC2, UCHL3, LMBRD1, RIC8B, GNL2
